Source: Rummagene, which extracts columns of genes from supplementary tables. Genes are given as human symbols even where the study used another organism, and not in the table's order.

Genes (7): CS, MTR, KLK15, MDH2, PEPC, OGDH, SAT1
Column: Data_Sheet_1.XLSX-Table_S9-Unnamed_4; Data_Sheet_1.XLSX-Table_S9-Unnamed_6
Caption: The raw RNA-seq reads for Chinese white pear (‘Dangshansuli’) were downloaded from NCBI SRA**6**  Click here for additional data file

Paper: PMC5816897
